Source: Rummagene, which extracts columns of genes from supplementary tables. Genes are given as human symbols even where the study used another organism, and not in the table's order.

Genes (29): NCBP3 NUDT10 EIF4E NUDT16 NUDT3 DCPS GEMIN5 EIF4G3 DCP2 CYFIP1 NCBP2L EIF4A1 NSUN2 METTL1 EIF4E1B NUDT4 NUDT11 NUDT4B EIF3D WDR4 LSM1 AGO2 EIF4E2 NCBP2 IFIT5 NCBP1 LARP1 SNUPN EIF4E3
Column: DataSheet1.DOCX-0-Genes
Caption: Click here for additional data file

Paper: PMC9277109
